Paper: PMC9339154
Source: Rummagene, which extracts columns of genes from supplementary tables. Genes are given as human symbols even where the study used another organism, and not in the table's order.

Column: main.nxml--Gene_symbol
Caption: This assay is readily coupled to MS-based protein detection and quantitation. As shown in **Tables 1**  Twenty most abundant S-acylated proteins in SARS-COV2 infected cellsSpikeFASNFLOT2FLOT1TXNRD1MYOFCANXMTDHUBE2L3RHBDD2LSRDLATSTOMSCRIBSNAP23CKAP4ALDH2ABCC4CD151CLDN1IRS4ACAT1SCAMP3ACAT2SLC1A5AUP1CYB5BATP2A2
Genes (27): ABCC4, ACAT1, ACAT2, ALDH2, ATP2A2, AUP1, CANX, CD151, CKAP4, CLDN1, CYB5B, DLAT, FASN, FLOT1, FLOT2, IRS4, LSR, MTDH, MYOF, RHBDD2, SCAMP3, SCRIB, SLC1A5, SNAP23, STOM, TXNRD1, UBE2L3

Column: mmc1.xlsx-VeroE6-Gene_Symbol
Caption: Supplemental Table1
Genes (740): AAMDC, AARS2, ABCA3, ABCB6, ABCC10, ABCC3, ABCC4, ABCG2, ABHD16A, ABHD17A, ABHD17B, ABHD17C, ACAA1, ACAA2, ACAT1, ACAT2, ACY1, ADAM10, ADAM17, ADCY6, ADGRE5, ADGRG6, ADGRL1, ADGRL2, AFG3L2, AGK, AGPAT1, AGTRAP, AIFM1, AK2, ALDH16A1, ALDH18A1, ALDH1B1, ALDH1L1, ALDH2, ALDH3B1, ALDH6A1, ALG6, ANO6, ANTXR1, ANTXR2, ANXA5, ANXA8L1, AP1B1, AP3D1, APH1A, APH1B, APIP, APMAP, AQP1, ARF6, ARHGEF1, ARL13B, ARL15, ARL6IP5, ARL6IP6, ARPC2, ARPC4, ARVCF, ATAD3A, ATP10D, ATP11A, ATP11B, ATP11C, ATP13A2, ATP13A3, ATP2C1, ATP5F1B, ATP5MF, ATP6V0A2, ATP9A, ATRN, AUP1, B4GALT1, B4GALT3, B4GALT7, B4GAT1, BAG3, BCAM, BCL10, BCL2L12, BET1, BICC1, BUD31, BZW1, CACYBP, CANX, CAPN5, CARHSP1, CARM1, CARS2, CASK, CASP7, CAST, CAV1, CAV2, CBX3, CCDC51, CCDC6, CCDC86, CCNYL1, CD151, CD2AP, CD44, CD63, CD81, CD9, CD99L2, CDC34, CDC37, CDC42SE2, CDHR2, CDIP1, CDIPT, CDKAL1, CEBPZ, CELSR2, CHAF1A, CHERP, CHIC2, CHM, CHMP1A, CHORDC1, CISD2, CKAP4, CLCC1, CLCN6, CLCN7, CLDN1, CLDN2, CLDND1, CLGN, CLIC6, CLINT1, CLPX, CMTM4, CNP, COPS4, COPS5, CPD, CPOX, CPSF4, CPSF6, CRIM1, CROT, CSDE1, CSK, CSNK1G3, CSTB, CTDSP1, CTDSP2, CTDSPL, CTNND1, CTPS1, CTSL, CTSZ, CTU2, CXADR, CYBRD1, CYFIP1, CYP3A5, CYRIB, CYSTM1, D2HGDH, DAGLB, DBT, DCTN2, DCTN3, DCUN1D3, DDAH1, DDX18, DDX6, DESI2, DGKE, DHFR, DHRS13, DIPK1B, DLAT, DLGAP4, DNAAF5, DNAJB6, DNAJC11, DNAJC5, DPYD, DSG2, DTNB, DYNC1I2, DYNLT1, EBAG9, ECE1, ECHS1, ECI1, EFR3A, EIF2AK2, EIF2B4, EIF3B, EIF3K, EIF4B, ELOVL5, ENTPD4, EPB41L4A, EPHA7, EPHB2, ERGIC1, ERGIC2, ERGIC3, ERMP1, EVA1A, EXTL2, FAF2, FAHD2A, FAM120B, FAM171A1, FAM171A2, FAM219A, FAM219B, FAM234A, FARSB, FASN, FBXL20, FKBP3, FKBP4, FKBP8, FLOT1, FLOT2, FLYWCH2, FNBP1, FNDC3A, FRS2, FXYD2, GAA, GAB1, GALK2, GALNT1, GALNT12, GALNT2, GALNT4, GAR1, GET3, GFM1, GLCE, GLG1, GMPPB, GMPS, GNA11, GNA12, GNA13, GNAI1, GNAI2, GNAI3, GNAO1, GNAQ, GNAS, GNPAT, GOLGA7, GOLGB1, GOLIM4, GOPC, GOT1, GPAT3, GPC4, GPR137B, GPRC5A, GPRC5B, GPRC5C, GPRIN1, GPX1, GPX4, GPX8, GRPEL1, GSN, GUCD1, H1-3, HACD3, HADHB, HAT1, HCCS, HDGF, HGSNAT, HMSD, HNRNPA1, HRAS, HSD17B8, HSDL1, HSPA14, HSPA2, HSPA4L, IFITM1, IGDCC4, IGF2R, IGSF8, IK, IL6ST, ILK, IMMT, INPP5A, IPO4, IRAK1, ISCA2, ITGA3, ITGA6, ITGB1, ITGB2, ITM2B, ITM2C, JAK1, KEAP1, KIAA0319L, KIAA1549, KIAA2013, KIDINS220, KPNA3, KRAS, LACTB2, LAMTOR1, LAPTM4A, LAPTM4B, LAT, LGALS3, LGMN, LIG1, LMTK2, LNPEP, LONP1, LPCAT4, LRP10, LRRC1, LRRC15, LRWD1, LSM12, LSR, LSS, LYN, M6PR, MALT1, MAN1B1, MAP6D1, MAPK9, MAPKAPK3, MAT2B, MBLAC2, MCM7, MCMBP, MCOLN1, MCU, MDN1, MECP2, MEMO1, METAP2, MICU1, MLEC, MMP14, MMP15, MPP1, MREG, MRPL12, MRPL17, MRPL3, MRPL37, MRPL39, MRPL44, MRPS11, MRPS21, MRPS25, MRPS30, MTA1, MTDH, MTPAP, MYADM, MYL6, MYO1C, MYOF, NAA10, NAA30, NACC1, NADK2, NAP1L4, NAPG, NARS2, NASP, NAT1, NBN, NCAM1, NCEH1, NCSTN, NDC1, NDFIP1, NDFIP2, NDRG1, NDRG2, NDST1, NDUFB10, NDUFS2, NDUFV2, NECTIN2, NEDD4, NEK9, NEU1, NME3, NOL9, NPC1, NRAS, NRDC, NSUN2, NSUN5, NT5DC2, NT5DC3, NUDCD1, NUDCD2, NUP210, NUP43, OXSM, P2RX4, PAAF1, PABPC4, PACSIN3, PALM, PALS1, PBXIP1, PCMT1, PCNX3, PDF, PDHX, PDLIM5, PEX11G, PFAS, PGLS, PHOSPHO1, PHYHIPL, PI4K2A, PICALM, PIGN, PKP2, PKP3, PKP4, PLA2R1, PLCB3, PLCD3, PLD1, PLD2, PLEKHH3, PLRG1, PLSCR1, PLSCR3, PLXNB2, POLR1G, POMGNT1, PPIE, PPIH, PPME1, PPP1R16A, PPP2R1A, PPP4C, PPP5C, PPP6C, PPP6R3, PRAF2, PRKACB, PRKAR2A, PRKAR2B, PRKCI, PRPF40A, PSEN1, PSEN2, PSMB3, PSMB9, PSMD5, PSMD6, PSMD8, PTGFRN, PTK7, PTP4A1, PTPN13, QDPR, RAB14, RAB29, RAB2A, RAE1, RALA, RALB, RAP2B, RAP2C, RBBP4, RBFA, RBKS, RBM25, RBPMS, RDH11, RECQL5, REEP4, REEP5, RELL1, RER1, RFC4, RFT1, RFTN1, RFX1, RFX3, RGS19, RGS20, RGS3, RHBDD2, RHOB, RHOG, RO60, ROCK2, RP2, RPL27, RPS27L, RRAGC, RRAS, RRAS2, RRP15, RTN4, RUVBL2, SCAMP1, SCAMP2, SCAMP4, SCAP, SCARB2, SCARF2, SCP2, SCRIB, SEC63, SELENOH, SELENOK, SELENON, SELENOO, SELENOS, SELENOT, SEMA6A, SEPHS2, SEPTIN10, SERINC1, SERINC5, SF3A3, SFT2D3, SGMS2, SGPP1, SHB, SHTN1, SLBP, SLC15A4, SLC16A3, SLC17A1, SLC17A5, SLC19A1, SLC1A4, SLC1A5, SLC23A2, SLC26A11, SLC26A6, SLC29A2, SLC30A1, SLC30A6, SLC35B2, SLC35E1, SLC35G1, SLC38A1, SLC38A10, SLC39A1, SLC39A10, SLC39A6, SLC3A2, SLC41A3, SLC44A1, SLC44A2, SLC44A4, SLC46A1, SLC4A4, SLC4A7, SLC5A3, SLC5A6, SLC61A1, SLC6A6, SLC75A1, SLC7A1, SLC7A5, SLC8A1, SLC9A1, SLC9A6, SLC9A7, SLCO2A1, SMC2, SMPD3, SNAP23, SNRNP40, SNX1, SNX3, SORT1, SPAG1, SPART, SPATA20, SPNS2, SPPL2B, SPR, SPRED2, SPRY2, SPRY4, SPRYD7, SPTLC2, SQOR, SRBD1, SRM, SRP72, SRSF11, SSTR5, STARD3NL, STEAP3, STK16, STOM, STRBP, STT3B, STX11, STX12, STX6, STX7, STX8, STXBP3, SUCLA2, SUCLG1, SUGP2, SUMF1, SURF4, SVIP, SYNRG, TAP1, TBC1D5, TBCD, TEAD1, TENM3, TESC, TFRC, THEM6, THOC3, THOP1, THUMPD1, TIGAR, TLCD1, TLCD3A, TM7SF2, TM9SF3, TMBIM1, TMC6, TMED1, TMED10, TMEM115, TMEM134, TMEM164, TMEM168, TMEM179B, TMEM184B, TMEM184C, TMEM185B, TMEM192, TMEM219, TMEM222, TMEM268, TMEM63A, TMEM63B, TMEM87A, TMEM98, TMPPE, TMT1A, TMT1B, TMX1, TMX3, TMX4, TNFRSF10A, TNFRSF10B, TNFRSF1A, TNPO1, TOMM40, TOR1AIP1, TPBG, TPT1, TRAPPC3, TRIM47, TRMT1, TRMT10C, TRPM4, TSPAN14, TSPAN15, TSPAN2, TSPAN3, TSPAN6, TSPAN9, TTYH3, TXLNA, TXNDC17, TXNRD1, TXNRD2, UBA3, UBA6, UBA7, UBE2A, UBE2C, UBE2E2, UBE2G1, UBE2G2, UBE2H, UBE2L3, UBE2R2, UBE2S, UBE2T, UBFD1, UBL3, UBR5, UBTD1, UBTD2, UBTF, UBXN7, UFC1, UFD1, UGCG, UPP1, UQCC2, UQCRC1, USP4, USP46, UTP20, VAMP3, VAMP7, VANGL1, VAPB, VAT1, VMP1, WDR26, WDR54, XRN2, YES1, YKT6, ZDHHC13, ZDHHC17, ZDHHC18, ZDHHC5, ZDHHC6, ZDHHC8, ZDHHC9, ZNF207

Column: mmc1.xlsx-A2T2-Gene_Symbol
Caption: Supplemental Table1
Genes (775): AARS2, AASDH, ABCA3, ABCB6, ABCB7, ABCC1, ABCC10, ABCC4, ABCG2, ABHD16A, ABHD17A, ABHD17B, ABHD17C, ACAA1, ACAA2, ACAD9, ACAT1, ACAT2, ACO1, ACOT7, ACOT9, ACOX1, ACTN1, ADAM10, ADCY3, ADCY6, ADCY9, ADGRL1, ADGRL2, AFG3L2, AGPAT1, AGTRAP, AKAP12, AKAP5, ALDH1B1, ALDH1L2, ALDH5A1, ALDH6A1, ALG10B, ALG6, ANGEL1, ANO6, ANTXR1, ANTXR2, AP1AR, AP1G1, AP2M1, APH1A, APIP, ARHGAP22, ARL1, ARL13B, ARL15, ARL2, ARL3, ARL6IP5, ARL6IP6, ARPC3, ARPC4, ARPC4-TTLL3, ARRB2, ARVCF, ATAD3B, ATG7, ATP11A, ATP11B, ATP11C, ATP13A2, ATP13A3, ATP1B2, ATP2A2, ATP2C1, ATP5F1C, ATP6V0A1, ATP6V0A2, ATP7B, ATP9A, ATP9B, ATRN, AUP1, B4GALT1, B4GALT3, B4GALT7, BAG6, BCAM, BCAP31, BCKDK, BCOR, BET1, BIRC6, BMPR1A, BOLA1, BRIX1, BUD31, C2orf72, C3orf52, C5orf15, C8orf82, CADM4, CAMK1, CANX, CAPN2, CAPN5, CASK, CAST, CAV1, CCDC51, CCNY, CCNYL1, CD63, CD9, CDC34, CDC42SE2, CDIP1, CDKAL1, CDKN2A, CDS2, CELSR2, CERK, CERS5, CHCHD3, CHIC2, CISD1, CKAP4, CLCN6, CLCN7, CLDND1, CLGN, CLN3, CMTM4, CNNM2, COMT, CORO1B, CPD, CPSF4, CPT1A, CROT, CSNK1G2, CSNK1G3, CTDNEP1, CTDSP1, CTDSPL, CTH, CTNNBL1, CTNND1, CTU2, CXADR, CYB5B, CYB5D2, CYC1, CYRIB, CYSTM1, D2HGDH, DAAM1, DAGLA, DAGLB, DBN1, DBT, DCPH1, DCTN4, DCUN1D3, DDAH1, DDT, DENND11, DERL1, DGKE, DHRS13, DIPK1A, DIPK1B, DLAT, DNAJC10, DNAJC11, DNAJC5, DPY19L1, DPY19L3, DSC3, DSG2, DTNA, EBAG9, EBP, ECE1, ECI2, EDC4, EEPD1, EFCAB14, EFR3A, EFR3B, EI24, EIF2AK2, EIF3K, EMG1, EP300, ERBIN, ERGIC1, ERGIC2, ERGIC3, ERP29, EXOSC4, EXTL2, FAM162A, FAM171A1, FAM171A2, FAM219A, FAM219B, FAM234A, FAS, FASN, FBXO22, FECH, FITM2, FKBP10, FLII, FLOT1, FLOT2, FNDC3A, FRS2, FSCN1, FXYD6, FYN, GAA, GALNT1, GALNT12, GFM1, GFM2, GGT7, GHITM, GLA, GLCE, GNA11, GNA12, GNA13, GNAI1, GNAI2, GNAI3, GNAO1, GNAQ, GNAZ, GNPAT, GNPNAT1, GOLGA2, GOLGA7, GOLGB1, GOLIM4, GPAT4, GPD2, GPRC5C, GPRIN1, GPX1, GPX4, GPX8, GRHPR, GRK6, GRPEL2, GSR, HADHB, HAGH, HBS1L, HCCS, HECTD1, HECTD4, HELLS, HERC4, HGSNAT, HLA-B, HLTF, HM13, HMBS, HMCES, HMOX2, HNRNPLL, HRAS, HSD17B12, HSDL1, HSDL2, HSPA14, HSPBP1, IBA57, ICMT, IDI1, IFITM1, IGSF8, ILDR2, INPP5A, IRS4, ISCA2, ITGA6, ITM2B, ITM2C, JAK1, JMJD6, KCTD12, KIAA0319L, KIAA1549, KIAA2013, KIDINS220, KIF22, KPNA3, L2HGDH, LAMB1, LAMTOR1, LAPTM4B, LCLAT1, LMBRD1, LMF2, LMTK2, LNPEP, LPAR1, LPCAT1, LRRC1, LRRC40, LRRFIP1, LRWD1, LSR, LSS, LYN, M6PR, MAGOH, MAGOHB, MAN1B1, MAP6D1, MAT2B, MAVS, MBD1, MBLAC2, MCAM, MCAT, MCCC2, MCMBP, MCU, MDFIC, MFSD1, MFSD12, MGST3, MIS18A, MLEC, MMAB, MPDU1, MPI, MPP1, MPP2, MPST, MREG, MRPL12, MRPL22, MRPL38, MRPL4, MRPL44, MRPS18B, MRPS2, MRPS21, MRPS30, MSRB2, MT-ND1, MT-ND4, MT-ND5, MTCH1, MTDH, MTF2, MTNAP1, MTPAP, MYADM, MYG1, NAA40, NADK2, NARS2, NAT1, NAT14, NAXE, NCAM1, NCAPD3, NCEH1, NDC1, NDFIP1, NDFIP2, NDRG1, NDRG3, NDST1, NDUFS3, NECTIN2, NEU3, NME1-NME2, NOAZFP, NOP9, NPC1, NPLOC4, NRAS, NRP1, NRSN2, NT5DC2, NT5DC3, NUP210, NXF1, OGA, OXSM, P2RX4, PACC1, PACSIN3, PAFAH2, PAG1, PALM, PALM3, PALS1, PARS2, PCCB, PCDH10, PCID2, PCMT1, PCNX1, PCNX3, PDF, PDHX, PDLIM5, PELP1, PERP, PEX11B, PEX11G, PFKL, PFKM, PFN2, PGAP2, PGP, PI4K2A, PI4K2B, PIGK, PIGM, PIGN, PIGQ, PIP4P1, PIP4P2, PITHD1, PKD2, PKP2, PKP4, PLCD1, PLCD3, PLD1, PLD2, PLEKHH3, PLRG1, PLSCR1, PLSCR3, POC1B-GALNT4, POLDIP2, POLR1F, POLRMT, POM121, POM121C, POMGNT1, POMT1, PPIH, PPME1, PPP1CC, PPP1R16A, PPP2R1A, PPWD1, PRAF2, PROCR, PRXL2A, PSEN1, PSEN2, PSMB5, PSMC3, PSMC6, PSMD12, PSMD4, PSMD6, PTCH1, PTDSS1, PTGFRN, PTK7, PTP4A1, PTPRG, PTRH2, PUS1, PVR, PYCR3, RAB21, RAB2A, RAB3GAP1, RAB8A, RAD18, RALA, RALB, RAP2A, RAP2B, RAP2C, RBBP4, RBBP7, RCE1, RCL1, REEP4, REEP5, RELL1, RER1, RETSAT, RFT1, RFX1, RFX2, RFX3, RGS19, RGS20, RHBDD2, RHBDD3, RHOB, RHOQ, RNF2, ROBO1, RP2, RPF2, RPL27, RPL31, RPN2, RPRD1A, RPS24, RPS7, RRAS, RRAS2, RREB1, RSPRY1, RTN1, RTN4, RTRAF, S1PR2, SACM1L, SCAMP1, SCAMP2, SCAMP3, SCAMP4, SCAP, SCARB1, SCARB2, SCARF2, SCP2, SCRIB, SCRN1, SCRN2, SEC11A, SEC13, SEC23IP, SEC61G, SEC63, SEH1L, SELENOH, SELENOI, SELENOO, SELENOS, SELENOT, SEPHS2, SERINC1, SERINC5, SERPINB6, SF3B6, SFT2D1, SFT2D3, SIDT2, SLC11A2, SLC15A4, SLC16A13, SLC17A5, SLC19A1, SLC19A2, SLC1A1, SLC1A4, SLC1A5, SLC23A2, SLC25A1, SLC25A11, SLC25A17, SLC25A4, SLC26A11, SLC26A2, SLC26A6, SLC27A2, SLC29A2, SLC30A1, SLC30A5, SLC30A6, SLC35A3, SLC35A5, SLC35B2, SLC35C1, SLC35E1, SLC35F5, SLC35F6, SLC35H1, SLC37A3, SLC38A1, SLC38A10, SLC38A2, SLC39A1, SLC39A10, SLC39A14, SLC39A6, SLC41A1, SLC41A3, SLC43A1, SLC44A1, SLC44A2, SLC44A5, SLC46A1, SLC47A1, SLC4A7, SLC5A3, SLC5A6, SLC61A1, SLC6A8, SLC6A9, SLC7A1, SLC7A2, SLC7A5, SLC9A1, SLC9A6, SLC9A7, SLC9B2, SLCO4C1, SMNDC1, SMPD4, SNAP23, SNRPA1, SNRPD1, SNX2, SOAT1, SORT1, SPCS2, SPPL2B, SPRED2, SPRY1, SPRY2, SPRYD7, SRSF10, SSR4, STARD3NL, STEAP2, STEAP3, STK16, STOM, STUM, STX10, STX12, STX6, STX8, SUCLG1, SUGCT, SUGT1, SUN1, SURF4, SUSD5, SVIP, SYT1, SYT2, SYVN1, TAPT1, TARS2, TBC1D15, TBL2, TEAD1, TESC, TFB2M, TFRC, TGFBR1, THEM6, TIMM44, TIMM50, TLCD1, TM9SF2, TM9SF4, TMED1, TMED10, TMEM115, TMEM120B, TMEM167A, TMEM168, TMEM179B, TMEM181, TMEM184B, TMEM184C, TMEM192, TMEM219, TMEM222, TMEM268, TMEM39A, TMEM47, TMEM63A, TMEM63B, TMEM63C, TMEM87A, TMEM97, TMLHE, TMPPE, TMT1B, TMUB1, TMX1, TMX3, TMX4, TNFRSF10B, TNFRSF10D, TNFSF9, TNPO1, TOMM40, TPBG, TPT1, TRA2B, TRAM1, TRAPPC3, TRIM24, TRIP12, TRMT1, TRPM4, TSPAN14, TSPAN15, TSPAN3, TSPAN33, TSPAN6, TUBA1B, TXNRD1, TYMS, UBA2, UBA3, UBA5, UBA6, UBE2A, UBE2C, UBE2G1, UBE2H, UBE2J1, UBE2J2, UBE2K, UBE2L3, UBE2O, UBE2Q1, UBE2R2, UBE2S, UBE2T, UBE2Z, UBE3A, UBE3C, UBL3, UBR5, UBTD1, UBXN4, UGCG, UNC5B, UNG, UQCC2, UQCRFS1, USP19, USP46, UTP4, VAMP3, VAMP4, VAMP7, VANGL1, VANGL2, VAPA, VEZT, VKORC1L1, VMP1, WDR75, XPNPEP1, XRN2, YES1, YKT6, YTHDF2, ZC3HAV1L, ZDHHC13, ZDHHC14, ZDHHC17, ZDHHC18, ZDHHC20, ZDHHC3, ZDHHC5, ZDHHC6, ZDHHC7, ZDHHC8, ZNF207

Column: mmc3.xlsx-Acyl-RAC_VeroE6-Unnamed_1
Caption: Supporting Fig. 1
Genes (2286): A1CF, A4GALT, AAAS, AACS, AAK1, AAMDC, AAR2, AARS1, AARS2, ABCA12, ABCA3, ABCB6, ABCB7, ABCB8, ABCC10, ABCC3, ABCC4, ABCE1, ABCG2, ABHD16A, ABHD17A, ABHD17B, ABHD17C, ABLIM1, ACAA1, ACAA2, ACADM, ACADVL, ACAT1, ACAT2, ACBD3, ACIN1, ACLY, ACO1, ACO2, ACOT11, ACOT7, ACOT8, ACOT9, ACP1, ACSF2, ACSF3, ACSL1, ACSL3, ACTA1, ACTA2, ACTBL2, ACTG1, ACTG2, ACTL6A, ACTN1, ACTN4, ACTR2, ACTR3, ACY1, ADAM10, ADAM17, ADAMTS14, ADAR, ADCY6, ADGRE5, ADGRG4, ADGRG6, ADGRL1, ADGRL2, ADH5, ADNP, ADO, ADSL, ADSS2, AFDN, AFG3L2, AGK, AGL, AGO2, AGPAT1, AGPS, AGRN, AGTRAP, AHCTF1, AHCY, AHCYL1, AHNAK, AHNAK2, AHSA1, AIFM1, AIMP1, AIP, AK2, AKAP12, AKAP13, AKAP8, AKAP9, AKR1A1, AKR1B1, AKR7A2, AKT1, ALB, ALDH16A1, ALDH18A1, ALDH1A1, ALDH1B1, ALDH1L1, ALDH2, ALDH3A2, ALDH3B1, ALDH4A1, ALDH6A1, ALDH7A1, ALDH9A1, ALDOA, ALDOC, ALG6, ALPK2, ANK2, ANKRD17, ANLN, ANO6, ANTXR1, ANTXR2, ANXA1, ANXA11, ANXA2, ANXA4, ANXA5, ANXA6, ANXA7, ANXA8L1, AP1B1, AP1G1, AP1S1, AP2A2, AP2B1, AP2M1, AP3D1, APBB2, APEH, APH1A, APH1B, APIP, APMAP, AQP1, ARAP1, ARCN1, ARF1, ARF4, ARF6, ARHGAP1, ARHGAP29, ARHGEF1, ARHGEF28, ARID1A, ARIH1, ARIH2, ARL13B, ARL15, ARL2, ARL6IP5, ARL6IP6, ARL8B, ARMCX3, ARNT2, ARPC2, ARPC3, ARPC4, ARPC5, ARVCF, ASAH1, ASNS, ASPH, ASPM, ASRGL1, ASS1, ASTN1, ATAD2, ATAD3A, ATE1, ATG3, ATG7, ATIC, ATL3, ATM, ATP10D, ATP11A, ATP11B, ATP11C, ATP13A1, ATP13A2, ATP13A3, ATP1A1, ATP2A2, ATP2B1, ATP2B4, ATP2C1, ATP5F1A, ATP5F1B, ATP5MF, ATP5PO, ATP6V0A1, ATP6V0A2, ATP6V0D1, ATP6V1A, ATP6V1G1, ATP9A, ATRN, ATRX, ATXN2, ATXN2L, AUP1, AXL, B4GALT1, B4GALT3, B4GALT7, B4GAT1, BAG3, BAK1, BAZ1B, BAZ2A, BCAM, BCAP31, BCL10, BCL2L12, BCL9, BDH2, BET1, BICC1, BID, BIRC6, BLMH, BLVRA, BMF, BMPR1A, BMS1, BOD1L1, BOP1, BPNT1, BPTF, BSG, BST2, BUB3, BUD31, BZW1, C2, CACYBP, CAD, CADM4, CALR, CAMK1, CAMK2D, CAND1, CANX, CAP1, CAPG, CAPN1, CAPN2, CAPN5, CAPNS1, CAPRIN1, CAPZA1, CAPZA2, CAPZB, CARHSP1, CARM1, CARS1, CARS2, CASD1, CASK, CASP3, CASP7, CAST, CAT, CAV1, CAV2, CBR1, CBX3, CBX5, CCAR2, CCDC51, CCDC6, CCDC8, CCDC86, CCN1, CCNYL1, CCT2, CCT3, CCT4, CCT5, CCT6A, CCT7, CCT8, CD109, CD151, CD2AP, CD2BP2, CD44, CD63, CD70, CD81, CD9, CD99L2, CDC23, CDC34, CDC37, CDC42, CDC42BPB, CDC42SE2, CDC5L, CDHR2, CDIP1, CDIPT, CDK6, CDK7, CDKAL1, CDKN2AIP, CDS2, CDSN, CEBPZ, CELSR2, CEMIP2, CEP170, CEPT1, CERS5, CERS6, CFAP20, CFL2, CGGBP1, CHAF1A, CHAMP1, CHD4, CHERP, CHIC2, CHM, CHMP1A, CHORDC1, CHURC1, CIAO1, CIAPIN1, CISD1, CISD2, CKAP4, CKAP5, CLCC1, CLCN2, CLCN6, CLCN7, CLDN1, CLDN2, CLDND1, CLGN, CLIC1, CLIC4, CLIC6, CLINT1, CLN3, CLPB, CLPX, CLTC, CLUH, CMAS, CMPK1, CMTM3, CMTM4, CNDP2, CNN3, CNOT1, CNOT12, CNP, COIL, COL18A1, COL4A1, COL4A2, COL7A1, COLGALT1, COPA, COPB1, COPB2, COPG1, COPS4, COPS5, CORO1B, CORO1C, COX5B, CPD, CPNE3, CPOX, CPPED1, CPS1, CPSF1, CPSF4, CPSF6, CPT1A, CRIM1, CRIP2, CRKL, CROT, CRYBG1, CRYZ, CS, CSDE1, CSE1L, CSK, CSNK1G1, CSNK1G3, CSNK2A2, CSRP1, CSTB, CTBP1, CTCF, CTDNEP1, CTDSP1, CTDSP2, CTDSPL, CTNNA1, CTNNB1, CTNND1, CTPS1, CTSB, CTSL, CTSZ, CTTN, CTU2, CXADR, CYB5R3, CYBRD1, CYFIP1, CYFIP2, CYP3A5, CYP51A1, CYRIB, CYSTM1, D2HGDH, DAAM1, DAGLA, DAGLB, DAP3, DARS1, DAZAP1, DBN1, DBNL, DBT, DCLK1, DCPS, DCTN2, DCTN3, DCTN4, DCTPP1, DCUN1D3, DCXR, DDAH1, DDB1, DDB2, DDX1, DDX17, DDX18, DDX19A, DDX21, DDX23, DDX24, DDX39A, DDX39B, DDX3X, DDX5, DDX52, DDX54, DDX56, DDX6, DECR1, DECR2, DEK, DENND11, DENND4C, DENR, DEPDC1, DESI2, DGKA, DGKE, DHCR7, DHFR, DHRS1, DHRS11, DHRS13, DHRS7, DHRS7B, DHX15, DHX30, DHX9, DIAPH1, DIDO1, DIMT1, DIPK1B, DIS3, DLAT, DLD, DLG5, DLGAP4, DLST, DNAAF5, DNAH6, DNAJA1, DNAJA2, DNAJB1, DNAJB6, DNAJC10, DNAJC11, DNAJC5, DNAJC7, DNAJC9, DNMT1, DNPEP, DNTTIP2, DOP1B, DPF2, DPYD, DPYSL2, DPYSL3, DPYSL4, DRG1, DSG1, DSG2, DSP, DST, DSTN, DTNB, DUSP3, DYNC1H1, DYNC1I2, DYNC1LI2, DYNLT1, EBAG9, ECE1, ECH1, ECHS1, ECI1, EDC4, EDNRB, EEA1, EEF1A1, EEF1A2, EEF1B2, EEF1D, EEF1E1, EEF1G, EEF2, EEPD1, EFCAB14, EFHD2, EFL1, EFR3A, EFTUD2, EGFL6, EGFR, EGLN1, EHHADH, EHMT1, EHMT2, EIF2AK2, EIF2B4, EIF2S1, EIF2S2, EIF2S3, EIF3B, EIF3D, EIF3E, EIF3F, EIF3G, EIF3I, EIF3K, EIF3L, EIF4A1, EIF4A2, EIF4A3, EIF4B, EIF4G1, EIF4H, EIF5, EIF5A, EIF5B, EIF6, ELAC2, ELAVL1, ELOVL5, ELP2, ELP3, EMD, EML1, ENO1, ENO3, ENTPD4, EP300, EPB41, EPB41L1, EPB41L2, EPB41L3, EPB41L4A, EPHA2, EPHA7, EPHB1, EPHB2, EPHX1, EPHX2, EPN1, EPPK1, EPRS1, EPS8L2, ERAL1, ERBB4, ERGIC1, ERGIC2, ERGIC3, ERH, ERLIN2, ERMP1, ERO1A, ERP29, ERP44, ESD, ESYT1, ETF1, ETFA, ETFB, ETFDH, ETHE1, EVA1A, EWSR1, EXOC3L4, EXOSC7, EXTL2, EZH2, F2RL1, FABP5, FAF2, FAHD1, FAHD2A, FAM120A, FAM120B, FAM171A1, FAM171A2, FAM177A1, FAM219A, FAM219B, FAM234A, FAM8A1, FARP1, FARSB, FASN, FBL, FBXL20, FBXO38, FDXR, FECH, FEN1, FH, FHL2, FHL3, FIS1, FITM2, FKBP10, FKBP1A, FKBP3, FKBP4, FKBP8, FLG2, FLII, FLNA, FLNB, FLNC, FLOT1, FLOT2, FLRT3, FLYWCH2, FN1, FNBP1, FNDC3A, FNDC3B, FOXK1, FRMD4B, FRS2, FSCN1, FTSJ3, FUBP1, FUBP3, FUS, FXR1, FXR2, FXYD2, FXYD6, G3BP1, G6PD, GAA, GAB1, GALE, GALK1, GALK2, GALNT1, GALNT12, GALNT2, GALNT4, GALNT7, GANAB, GAPDH, GAPVD1, GAR1, GARS1, GART, GATAD2A, GATD1, GATD3, GBF1, GCLM, GCN1, GDI1, GDI2, GEMIN5, GET3, GFM1, GFPT1, GGACT, GHITM, GK, GLCE, GLG1, GLO1, GLOD4, GLRX3, GLS, GLUD1, GMFB, GMPPB, GMPR2, GMPS, GNA11, GNA12, GNA13, GNAI1, GNAI2, GNAI3, GNAO1, GNAQ, GNAS, GNAZ, GNB1, GNL1, GNL3, GNL3L, GNPAT, GOLGA7, GOLGB1, GOLIM4, GOPC, GOT1, GOT2, GPAT3, GPATCH11, GPATCH8, GPC4, GPD2, GPNMB, GPR137B, GPR68, GPRC5A, GPRC5B, GPRC5C, GPRIN1, GPRIN3, GPX1, GPX4, GPX8, GRB7, GRPEL1, GRWD1, GSDMD, GSN, GSPT1, GSR, GSTK1, GSTO1, GSTP1, GTF2B, GTF2I, GTF3C1, GTPBP1, GTPBP4, GUCD1, GUSB, H1-0, H1-3, H1-4, H2AJ, H2AZ2, H2BC17, HACD3, HADH, HADHA, HADHB, HARS1, HAT1, HCCS, HCFC1, HDAC1, HDAC2, HDGF, HDGFL2, HDLBP, HEATR3, HEATR6, HEBP1, HECTD1, HECTD4, HERC4, HGSNAT, HIBADH, HINT1, HINT3, HK1, HK2, HKDC1, HLTF, HM13, HMGCL, HMGCS1, HMSD, HNF1B, HNRNPA1, HNRNPA2B1, HNRNPA3, HNRNPC, HNRNPD, HNRNPDL, HNRNPF, HNRNPH1, HNRNPH2, HNRNPK, HNRNPL, HNRNPM, HNRNPR, HNRNPU, HNRNPUL1, HNRNPUL2, HOGA1, HP1BP3, HPRT1, HRAS, HSD17B10, HSD17B11, HSD17B2, HSD17B4, HSD17B8, HSDL1, HSDL2, HSP90AA1, HSP90AB1, HSP90B1, HSPA14, HSPA1B, HSPA1L, HSPA2, HSPA4, HSPA4L, HSPA5, HSPA8, HSPA9, HSPBP1, HSPD1, HSPG2, HSPH1, HTATIP2, HTATSF1, HUWE1, IARS1, IARS2, IDE, IDH2, IDH3A, IFI16, IFITM1, IFT122, IGDCC4, IGF2BP2, IGF2BP3, IGF2R, IGFBP3, IGSF8, IK, IL6ST, ILF2, ILF3, ILK, ILKAP, IMMT, IMPDH2, INF2, INPP5A, IPO4, IPO5, IPO7, IRAK1, IRF2BP2, IRS1, IRS2, ISCA2, ISCU, ISYNA1, ITGA3, ITGA6, ITGAV, ITGB1, ITGB2, ITGB3, ITM2B, ITM2C, ITPA, ITPRID2, IVD, JADE2, JADE3, JAK1, JMJD6, JOSD1, JUP, KANK2, KARS1, KBTBD11, KDSR, KEAP1, KHDRBS1, KHSRP, KIAA0319L, KIAA1549, KIAA2013, KIDINS220, KIF11, KIF1A, KIF1B, KIF4A, KIF5B, KLHL38, KMT2A, KPNA3, KPNB1, KRAS, KRI1, KRT1, KRT10, KRT14, KRT16, KRT2, KRT3, KRT5, KRT6A, KRT77, KRT80, KRT9, KTN1, LACTB, LACTB2, LAMA5, LAMB1, LAMC1, LAMTOR1, LAP3, LAPTM4A, LAPTM4B, LARP1, LARP4, LARP4B, LARP7, LARS1, LAS1L, LASP1, LAT, LAYN, LCP1, LDAH, LDHA, LDHB, LGALS1, LGALS3, LGMN, LHX5, LIG1, LIG3, LIMA1, LIMCH1, LIMS1, LIPE, LLPH, LMAN1, LMAN2, LMBRD2, LMCD1, LMNA, LMNB1, LMO7, LMTK2, LNPEP, LNPK, LONP1, LPCAT1, LPCAT4, LPP, LRP1, LRP10, LRPPRC, LRRC1, LRRC15, LRRC47, LRRC59, LRRFIP1, LRRN4CL, LRTM3, LRWD1, LSM12, LSR, LSS, LTA4H, LTBP3, LUC7L, LUC7L3, LUZP1, LYAR, LYN, LYPLA1, M6PR, MACF1, MACROH2A1, MACROH2A2, MAFF, MAGED2, MAGOHB, MAK16, MALT1, MAN1B1, MANF, MAP1B, MAP3K20, MAP4, MAP6D1, MAPK1, MAPK9, MAPKAPK3, MAPRE1, MAPRE3, MARCKS, MARS1, MAST3, MAT2A, MAT2B, MATR3, MAVS, MBD1, MBLAC2, MBOAT7, MCM2, MCM3, MCM4, MCM5, MCM6, MCM7, MCMBP, MCOLN1, MCTP1, MCTS1, MCU, MDC1, MDFIC, MDH1, MDH2, MDN1, ME2, MECP2, MED13, MEGF8, MEMO1, MEPCE, METAP1, METAP2, METTL16, METTL3, MEX3D, MFSD1, MFSD12, MGST3, MIB1, MICAL3, MICALL1, MICU1, MICU2, MISP, MKI67, MKRN2, MLEC, MMP14, MMP15, MOB1A, MOB4, MOGS, MORC2, MPI, MPP1, MPRIP, MREG, MRPL12, MRPL14, MRPL17, MRPL22, MRPL3, MRPL37, MRPL39, MRPL43, MRPL44, MRPL54, MRPS11, MRPS12, MRPS16, MRPS17, MRPS2, MRPS21, MRPS25, MRPS30, MRPS35, MSH6, MT-CO2, MTA1, MTA2, MTCH2, MTDH, MTHFD1, MTHFD1L, MTO1, MTPAP, MTPN, MTREX, MTX2, MUC16, MYADM, MYBBP1A, MYG1, MYH10, MYH9, MYL6, MYL6B, MYO1B, MYO1C, MYOF, NAA10, NAA11, NAA15, NAA30, NAA40, NACA, NACC1, NADK2, NANS, NAP1L1, NAP1L4, NAPA, NAPG, NAPRT, NARS1, NARS2, NASP, NAT1, NAT10, NAXD, NAXE, NBN, NCAM1, NCAPD2, NCAPG, NCAPH, NCBP1, NCBP2, NCEH1, NCOA3, NCSTN, NDC1, NDFIP1, NDFIP2, NDRG1, NDRG2, NDST1, NDUFA12, NDUFAB1, NDUFB10, NDUFB9, NDUFS1, NDUFS2, NDUFS6, NDUFS7, NDUFS8, NDUFV1, NDUFV2, NECTIN2, NEDD4, NEIL2, NEK9, NEO1, NEU1, NF1, NF2, NFKB2, NFS1, NFX1, NFXL1, NHERF1, NHLRC2, NHP2, NHS, NHSL3, NIBAN1, NIF3L1, NIT1, NME1, NME2, NME3, NMRAL1, NMT1, NNT, NOAZFP, NOC2L, NOL11, NOL9, NONO, NOP2, NOP53, NOP56, NOP58, NPC1, NPEPPS, NPLOC4, NPM1, NPNT, NPR1, NRAS, NRDC, NRDE2, NSD2, NSF, NSUN2, NSUN5, NT5C3B, NT5DC2, NT5DC3, NTPCR, NUBP1, NUCLEOLIN, NUDCD1, NUDCD2, NUDT5, NUMA1, NUP107, NUP133, NUP153, NUP155, NUP210, NUP43, NUP50, NUP88, NUP93, NUP98, NUSAP1, OARD1, OAT, OCIAD2, OCRL, OGA, OGDH, OGFR, OGT, OLA1, OPA1, OPLAH, OSBP, OSBPL3, OSMR, OTUB1, OTUD4, OTULIN, OXSM, OXSR1, P2RX4, P3H1, P4HA1, P4HB, PA2G4, PAAF1, PABPC1, PABPC4, PACS1, PACSIN3, PAF1, PAFAH1B1, PAIP1, PALM, PALS1, PAPSS1, PARK7, PARP1, PARP12, PARP3, PARP4, PARS2, PAWR, PAXX, PBXIP1, PCBP1, PCBP2, PCDH1, PCDH7, PCID2, PCK2, PCM1, PCMT1, PCNA, PCNX3, PCYT2, PDCD4, PDCD6IP, PDE12, PDE2A, PDF, PDHA1, PDHB, PDHX, PDIA3, PDIA4, PDIA6, PDLIM1, PDLIM2, PDLIM4, PDLIM5, PDLIM7, PDZD2, PDZD8, PDZK1, PEAK1, PEBP1, PEG10, PEG3, PELP1, PEPD, PES1, PEX11G, PFAS, PFKFB4, PFKL, PFKM, PFKP, PFN1, PFN2, PGAM2, PGAM5, PGD, PGK1, PGLS, PGM1, PGM2, PGP, PHB1, PHC2, PHF14, PHF3, PHF6, PHGDH, PHLDB1, PHLDB2, PHOSPHO1, PHPT1, PHRF1, PHYHIPL, PI4K2A, PI4K2B, PI4KA, PICALM, PIEZO1, PIGN, PIN4, PIPOX, PITPNB, PITRM1, PKD2, PKM, PKP2, PKP3, PKP4, PLA2R1, PLCB3, PLCD3, PLCZ1, PLD1, PLD2, PLEC, PLEKHA6, PLEKHH2, PLEKHH3, PLEKHN1, PLOD1, PLOD3, PLPBP, PLRG1, PLSCR1, PLSCR3, PLXNB2, PML, PMPCB, PNKP, PNN, PNP, PNPLA6, POGLUT2, POGZ, POLD3, POLDIP3, POLE, POLR1A, POLR1F, POLR1G, POMGNT1, POP1, PPA1, PPA2, PPAT, PPIA, PPIE, PPIF, PPIG, PPIH, PPIL1, PPIL3, PPIL4, PPM1B, PPM1G, PPME1, PPP1CA, PPP1CB, PPP1R11, PPP1R16A, PPP1R9A, PPP1R9B, PPP2CB, PPP2R1A, PPP2R2A, PPP3CA, PPP4C, PPP4R1, PPP4R2, PPP5C, PPP6C, PPP6R3, PRAF2, PRAG1, PRDX1, PRDX3, PRDX4, PRDX5, PRDX6, PREB, PREP, PRICKLE2, PRKACB, PRKAR2A, PRKAR2B, PRKCA, PRKCI, PRKDC, PRKRA, PRMT1, PRMT5, PRP4K, PRPF19, PRPF40A, PRPF6, PRPF8, PRPS1, PRPS2, PRRC2B, PRRC2C, PRSS57, PSEN1, PSEN2, PSIP1, PSMA1, PSMA3, PSMA4, PSMA5, PSMA6, PSMA7, PSMB1, PSMB3, PSMB5, PSMB6, PSMB7, PSMB8, PSMB9, PSMC1, PSMC2, PSMC3, PSMC5, PSMD1, PSMD11, PSMD13, PSMD14, PSMD2, PSMD4, PSMD5, PSMD6, PSMD7, PSMD8, PSME1, PSME2, PSME3IP1, PSMF1, PSMG1, PTBP1, PTCH1, PTDSS2, PTER, PTGFRN, PTK7, PTP4A1, PTPN1, PTPN11, PTPN12, PTPN13, PTPRK, PTRH2, PUF60, PURA, PUS1, PWP2, PXN, PYCR3, PYGB, PYGM, QARS1, QDPR, QTRT2, RAB10, RAB11FIP5, RAB13, RAB14, RAB18, RAB1A, RAB1B, RAB21, RAB29, RAB2A, RAB3D, RAB3GAP1, RAB3IP, RAB5A, RAB5B, RAB5C, RAB7A, RABL6, RAC1, RACK1, RAD50, RAE1, RALA, RALB, RALY, RAN, RANBP2, RANBP6, RANBP9, RANGAP1, RAP2B, RAP2C, RARS1, RAVER2, RBBP4, RBBP6, RBBP7, RBBP9, RBFA, RBKS, RBM10, RBM22, RBM25, RBM28, RBM39, RBM4, RBPMS, RBX1, RCC1, RCC2, RCL1, RDH11, RECQL, RECQL4, RECQL5, REEP4, REEP5, RELL1, RELN, RER1, RFC3, RFC4, RFT1, RFTN1, RFX1, RFX2, RFX3, RGL1, RGS19, RGS20, RGS3, RHBDD2, RHOA, RHOB, RHOG, RHOT1, RIC8B, RIF1, RIMS2, RING1, RLF, RNF114, RNF181, RNF213, RNF220, RNF31, RNH1, RNMT, RNPEP, RO60, ROCK2, RP2, RPA1, RPL10, RPL10A, RPL11, RPL13, RPL13A, RPL14, RPL15, RPL17, RPL18A, RPL19, RPL22, RPL24, RPL27, RPL27A, RPL29, RPL31, RPL35A, RPL38, RPL5, RPL6, RPL7, RPL8, RPL9, RPLP0, RPN1, RPP30, RPRD1A, RPS11, RPS12, RPS14, RPS16, RPS2, RPS21, RPS25, RPS27, RPS27A, RPS27L, RPS28, RPS3, RPS5, RPS6, RPS7, RPS8, RPS9, RPSA, RRAGC, RRAS, RRAS2, RRBP1, RRM1, RRP1, RRP12, RRP15, RRP1B, RRP8, RRP9, RSF1, RSPRY1, RSRC2, RTCA, RTCB, RTF2, RTN4, RTN4RL2, RUFY1, RUNDC1, RUVBL1, RUVBL2, S100A11, S100A4, S100A6, SAE1, SAFB, SAFB2, SAMHD1, SAMM50, SAR1A, SARS1, SART3, SBDS, SCAF11, SCAMP1, SCAMP2, SCAMP4, SCAP, SCARB2, SCARF2, SCCPDH, SCD, SCIN, SCN2A, SCP2, SCPEP1, SCRIB, SCRN1, SDHA, SDHB, SEC13, SEC16A, SEC22B, SEC23A, SEC23B, SEC24C, SEC31A, SEC61B, SEC63, SEH1L, SELENOH, SELENOK, SELENON, SELENOO, SELENOS, SELENOT, SEMA6A, SEPHS2, SEPTIN10, SEPTIN11, SEPTIN2, SEPTIN7, SEPTIN9, SERBP1, SERINC1, SERINC5, SERPINB6, SERPINH1, SF1, SF3A3, SF3B3, SFPQ, SFT2D3, SGMS2, SGPP1, SH2D3C, SHB, SHMT1, SHMT2, SHTN1, SIDT2, SIN3A, SIRT5, SLBP, SLC15A4, SLC16A1, SLC16A3, SLC17A1, SLC17A5, SLC19A1, SLC1A4, SLC1A5, SLC23A2, SLC25A10, SLC25A11, SLC25A18, SLC25A3, SLC25A45, SLC25A5, SLC25A6, SLC26A11, SLC26A6, SLC29A2, SLC30A1, SLC30A5, SLC30A6, SLC35A5, SLC35B2, SLC35E1, SLC35F5, SLC35G1, SLC38A1, SLC38A10, SLC39A1, SLC39A10, SLC39A6, SLC3A2, SLC41A3, SLC44A1, SLC44A2, SLC44A4, SLC46A1, SLC47A1, SLC4A1AP, SLC4A4, SLC4A7, SLC5A3, SLC5A6, SLC61A1, SLC6A6, SLC75A1, SLC7A1, SLC7A5, SLC8A1, SLC9A1, SLC9A6, SLC9A7, SLCO2A1, SLIRP, SLK, SLTM, SMAD3, SMARCA5, SMARCC1, SMC2, SMC4, SMIM1, SMPD3, SNAP23, SND1, SNRNP200, SNRNP40, SNRNP70, SNRPB, SNRPD2, SNRPD3, SNU13, SNX1, SNX2, SNX3, SNX4, SNX8, SOD2, SON, SORT1, SPAG1, SPAG9, SPART, SPATA20, SPATS2L, SPCS2, SPECC1, SPIRE2, SPNS2, SPPL2B, SPR, SPRED2, SPRY2, SPRY4, SPRYD7, SPTAN1, SPTBN1, SPTLC1, SPTLC2, SQOR, SQSTM1, SRBD1, SRGAP2, SRM, SRP14, SRP68, SRP72, SRPK1, SRPK2, SRR, SRRM1, SRRM2, SRRT, SRSF1, SRSF11, SRSF2, SRSF3, SRSF4, SRSF6, SRSF7, SSB, SSRP1, SSTR5, SSU72, ST13, STAB1, STAMBP, STARD3NL, STARD9, STAT1, STAT3, STAU1, STEAP3, STIP1, STK10, STK16, STK24, STK39, STOM, STOML2, STRAP, STRBP, STRN4, STT3A, STT3B, STUB1, STX10, STX11, STX12, STX6, STX7, STX8, STXBP3, SUCLA2, SUCLG1, SUCLG2, SUGP2, SUGT1, SUMF1, SUMO1, SUMO2, SUN1, SUPT16H, SURF2, SURF4, SUZ12, SVIP, SYNCRIP, SYNE2, SYNPO, SYNRG, SYT17, TAF15, TAGLN2, TALDO1, TANGO6, TAP1, TARDBP, TARS1, TBC1D1, TBC1D2, TBC1D5, TBC1D9B, TBCB, TBCD, TBL1X, TBL1XR1, TBL2, TBL3, TCEA1, TCOF1, TCP1, TEAD1, TECR, TENM3, TES, TESC, TEX30, TFAM, TFRC, TGFB1, TGFB1I1, TGFB2, TGM2, TGS1, THEM6, THNSL2, THOC3, THOP1, THUMPD1, TIA1, TIAL1, TIGAR, TIMM29, TIMM50, TIMP4, TKT, TLCD1, TLCD3A, TLK2, TLN1, TM7SF2, TM9SF2, TM9SF3, TM9SF4, TMBIM1, TMC6, TMED1, TMED10, TMEM106B, TMEM11, TMEM115, TMEM134, TMEM164, TMEM168, TMEM175, TMEM179B, TMEM181, TMEM184B, TMEM184C, TMEM185B, TMEM192, TMEM205, TMEM214, TMEM219, TMEM222, TMEM231, TMEM263, TMEM268, TMEM33, TMEM63A, TMEM63B, TMEM64, TMEM87A, TMEM87B, TMEM98, TMPO, TMPPE, TMT1A, TMT1B, TMX1, TMX3, TMX4, TNC, TNFRSF10A, TNFRSF10B, TNFRSF11A, TNFRSF1A, TNPO1, TNS3, TOMM40, TOMM70, TONSL, TOP2A, TOP2B, TOR1AIP1, TP53BP1, TP53BP2, TPBG, TPH1, TPI1, TPM3, TPP2, TPR, TPT1, TRAM1, TRAPPC3, TRIM24, TRIM25, TRIM28, TRIM33, TRIM47, TRIM56, TRIM66, TRIP10, TRIP12, TRIP6, TRMT1, TRMT10C, TRMT112, TRMT6, TRPM4, TRPS1, TRUB1, TSEN2, TSEN54, TSLIG3A, TSLIG3B, TSPAN14, TSPAN15, TSPAN2, TSPAN3, TSPAN6, TSPAN9, TST, TTC1, TTC21B, TTLL12, TTN, TTYH3, TUBA1A, TUBA4A, TUBB, TUBB4B, TUBB6, TUBGCP3, TUFM, TWF1, TXLNA, TXN, TXNDC12, TXNDC17, TXNDC5, TXNL1, TXNRD1, TXNRD2, TXNRD3, U2AF1, U2AF2, U2SURP, UAP1, UBA1, UBA2, UBA3, UBA5, UBA6, UBA7, UBAP2, UBE2A, UBE2C, UBE2D3, UBE2E2, UBE2E3, UBE2G1, UBE2G2, UBE2H, UBE2I, UBE2K, UBE2L3, UBE2M, UBE2N, UBE2O, UBE2R2, UBE2S, UBE2T, UBE2V1, UBE2Z, UBE3A, UBFD1, UBL3, UBR4, UBR5, UBR7, UBTD1, UBTD2, UBTF, UBXN4, UBXN7, UCHL5, UFC1, UFD1, UGCG, UGDH, UHRF1, UHRF2, UMPS, UNK, UPF1, UPP1, UQCC2, UQCRC1, UQCRC2, USH2A, USO1, USP10, USP14, USP15, USP19, USP35, USP36, USP4, USP46, USP5, USP7, USP9X, UTP18, UTP20, UTP3, VAMP3, VAMP4, VAMP7, VANGL1, VAPA, VAPB, VARS1, VASN, VASP, VAT1, VAV2, VBP1, VCL, VCP, VDAC1, VDAC2, VDAC3, VEZT, VIM, VMP1, VPS13B, VPS35, VPS4A, VRK1, VTA1, WAPL, WARS1, WDFY1, WDR1, WDR12, WDR18, WDR26, WDR3, WDR36, WDR4, WDR43, WDR45, WDR5, WDR54, WDR55, WDR77, WDR82, WDR90, WDR91, WFS1, WIZ, XPC, XPNPEP3, XPO1, XPO5, XRCC5, XRCC6, XRN2, YARS1, YES1, YKT6, YWHAE, YWHAG, YWHAH, YWHAQ, YWHAZ, ZBTB10, ZC3H14, ZC3H15, ZC3H4, ZC3HAV1, ZC3HAV1L, ZDHHC13, ZDHHC16, ZDHHC17, ZDHHC18, ZDHHC20, ZDHHC23, ZDHHC3, ZDHHC5, ZDHHC6, ZDHHC8, ZDHHC9, ZFAND2B, ZFP36L2, ZFPL1, ZFR, ZFYVE1, ZFYVE16, ZMYM2, ZMYM3, ZMYM4, ZMYM6, ZNF207, ZNF22, ZNF280C, ZNF503, ZNF512, ZNF532, ZNF579, ZNF592, ZNF598, ZNF638, ZNF687, ZNF787, ZNF800, ZNFX1, ZNRD2, ZRANB2, ZSCAN12, ZYX
